Paper: PMC12611070
Gene lists read by software from the paper's tables and supplementary files (Rummagene). Names were converted to human gene symbols, whatever the organism studied; row order is not kept.

Column: AIAN-28-738.nxml-Table_2-Unnamed_0; AIAN-28-738.nxml-Supplementary_Table_3-Genes
Genes (6): AFG3L2 SACS SETX TTBK2 ELOVL5 ATM
